Paper: PMC12696147
Gene lists read by software from the paper's tables and supplementary files (Rummagene). Names were converted to human gene symbols, whatever the organism studied; row order is not kept.

Column: mmc5.xlsx-S4_BN_Main-Unnamed_11
Genes (15): ST3GAL1 RNPEP ZIC4 SLC36A4 ARMC8 MIPEP RASSF1 FXYD2 NDST1 DDC VPS13B NIN SELENOI PCNX2 TSPAN32

Column: mmc8.xlsx-S4_BN_Main-Unnamed_11
Genes (5): MIPEP VPS13B NIN SLC36A4 DDC

Column: mmc12.xlsx-TS11_BN_sex_stratified-Unnamed_19
Genes (45): TBC1D16 CREB3L2 RBFOX3 COL26A1 VDAC3 MCC NFKBIZ NRIP2 SP2 DTNBP1 KCNMA1 TMEM184B MANF NR2E1 HDAC4 STIM2 CCDC40 KLK4 LSM5 IGF1R CHN2 C3 SAXO5 DEFB135 CPN2 SINHCAF FOXK1 FAM110A LYPD6 DISP3 CRADD STARD10 UNC13D MAN1C1 TOR4A TBC1D14 MAP2K3 RBM43 CCDC81 PAX9 ABCA4 CTSB MGMT MNT RSPO3

Column: mmc18.xlsx-TS17B_35w-Unnamed_10
Genes (75): GAK CELSR1 KANK4 KIAA1586 KMT2C MPHOSPH8 TENT4A RPH3AL AHR FRMD4A SLFN12L ATAD2 SRM SEC23A SF3A3 PPL GRK1 MAN2C1 CEP112 HMGN1 N4BP2L2 HDAC4 SH3BP5L RING1 ERICH1 SMIM15 OR4C15 TEX261 NKX2-8 MMEL1 GUCY2C TNFSF10 HDGFL1 ABCA4 RAMP1 EP300 HIVEP1 TACSTD2 GLYATL3 CDAN1 SNF8 ANKS1A KCNJ12 MCC COLEC12 MOGAT3 MAP7 ZNF598 ANXA9 DLG5 INTS3 TRIM62 C1GALT1 USP19 RSL24D1 ZG16 PPM1H HOXC9 PPP2CA NLK ANKRD55 ABCC5 CYSTM1 SIGLEC1 HLA-G SLC25A2 SNAP47 PRDM12 SLC10A6 IGFBP6 GPI TCP11L2 FGF12 SAMM50 NOS1
